Paper: PMC4197821
Gene lists read by software from the paper's tables and supplementary files (Rummagene). Names were converted to human gene symbols, whatever the organism studied; row order is not kept.

Column: v1.xml-Table_1-Unnamed_0
Genes (9): ATIC, DHODH, DNMT3B, DPYD, IMPDH2, NME6, RRM2B, SHMT1, TYMS

Column: v1.xml-Table_2-Unnamed_0
Genes (7): CTPS1, DPYD, DPYS, PFAS, PPAT, SHMT1, TYMS
